Paper: PMC10077359
Gene lists read by software from the paper's tables and supplementary files (Rummagene). Names were converted to human gene symbols, whatever the organism studied; row order is not kept.

Column: NOP2-10-2991.nxml--Items
Caption: were between 0.8 and 1.0. The details are shown in Table 4 and Table **5**  Evaluation of expert content validity(n=10)K12K13K14K15K16K17K18K19K20K21
Genes (7): KRT7, KRT10, KRT4, KRT9, KRT3, KRT1, KRT5

Column: NOP2-10-2991.nxml--Items_1
Caption: were between 0.8 and 1.0. The details are shown in Table 4 and Table **5**  Evaluation of expert content validity(n=10)K12K13K14K15K16K17K18K19K20K21
Genes (7): KRT16, KRT15, KRT14, KRT18, KRT20, KRT17, KRT19
